Paper: PMC9780321 (part 1 of 2)
Gene lists read by software from the paper's tables and supplementary files (Rummagene). Names were converted to human gene symbols, whatever the organism studied; row order is not kept.

Column: 41467_2022_35564_MOESM5_ESM.xlsx-Genesets_Related_To_Figure4-Supplementary_Data_2
Caption: related gene sets were used to assess the biological relevance of the findings. Altogether **2**  Supplementary Dataset 2
Genes (367): PXDNL, DNAAF10, TP63, TSNAX, ACOT6, TK1, ANKRD34A, AGRN, ZAN, SYN2, RHOH, IDO1, FAM47A, GPX7, RAB2B, SLC35F3, GUCY1A1, SSR2, EPM2AIP1, TRPM6, TOR1AIP1, EIF3K, BLCAP, TRAPPC11, CMTM5, FRAT2, BAHD1, RHOC, CITED4, HSD17B1, RSPH10B2, HARS1, SMG8, ZNF736, TTL, BID, RD3, DAAM2, ZNF414, SAP30BP, ZSCAN29, PPP4R2, MTRES1, TBX3, AFAP1, CCDC28B, CUBN, RSPH1, ZNF34, CCS, TRIP12, HMX2, GFUS, SCGB3A2, CXCL14, CNNM4, EVX1, COG1, TFF2, BBS1, H1-5, TLR4, ACVR2A, ZFP36L1, S1PR2, TP53INP2, PRDX4, CR2, CCNY, CLCN3, CAMSAP2, RANGRF, FBXL14, ARSJ, TLCD1, TRAK1, PXYLP1, HRK, ECM1, IFI44L, BOLA3, ALK, RUSC1, ARHGEF19, IBSP, SOX11, TOP3A, MCUB, DMTN, TMBIM1, SHMT2, EMC4, EEF1E1, HELZ, ENPP3, C4orf36, SCN8A, C2CD2, ARHGAP42, UBL7, GCAT, SCARF2, SAXO4, RANBP9, SEMA6A, GUF1, ZNF557, MFSD12, TP53I13, SLC67A1, FAAP100, PVR, ZC3H13, DUS1L, SCEL, SLC16A11, SPATC1, RAMP1, VMA22, SNAI2, CGNL1, ATP13A5, ADAMTSL3, ZNF324B, ANKRD45, RTP3, RNF167, SNAP91, DENND2B, EFCAB10, SEMA7A, RNF214, H2BC1, RHBDL2, GET1, GPC2, RTP1, PSRC1, BCL11A, RNF19A, CNPY1, CREB3L4, EVL, ROPN1B, STK32A, ZNF394, CACNG7, SARS2, DDAH2, CETN2, PRDM1, SPDYA, SLC6A7, PPM1K, CA8, THRB, DLX1, CHRNB2, SOWAHA, ETV6, RNF113A, FAM181B, PTPN18, ETS1, TMEM125, PSMA2, GTF2H1, PRAMEF12, SLC4A9, SEMA4A, PRKAG3, CD248, EML3, CABP2, SLC44A3, CHRNA2, CAMK1D, CSNK1D, STING1, RBM28, ZIC1, ZGRF1, CC2D1B, TPSAB1, RRM1, HSD17B2, GSTM4, STK25, TPMT, DPYS, TRAPPC6B, ZNF28, THBS2, PPP2R5A, DACT1, CAPZA3, AP4B1, PYHIN1, GMNC, PSMA6, FBXO46, HPD, DHX58, ECI2, COL6A6, PPP2R1A, GASK1B, PRG3, CACNA1A, RAB8B, CCL4, TBC1D4, RGS4, PTH2R, HDAC7, ALX4, GPC3, BDNF, DLL3, GRAP, SLC39A1, CYP2J2, SLC39A7, DUS4L, SRL, OGFOD3, TTC33, PSMG2, ZNF596, C9orf40, UBL3, SHISA6, REM2, C1QTNF7, CRBN, COL10A1, ZBED6, DMBX1, BPI, ZNF277, S100A16, CSTA, RAP2B, CALCA, SNRNP40, ZCCHC13, SLC4A2, CEP68, SH2D1A, NECTIN4, ANKMY1, USP43, RENBP, TIMM17A, CHD9, EXOC2, FGF23, RGS17, BBOX1, SEC24D, CHKA, CHRNG, EEF1D, SLC41A1, ROS1, U2AF1, DUSP14, CCDC180, STARD4, TMEM208, GABRR3, CDK5RAP2, STK16, RNF10, ADCY9, RPE65, DESI2, UBE2U, EIF2AK3, CPNE3, ALKBH7, CD8B, PRRG3, ZMIZ2, SCO2, SLC22A1, WDHD1, UBE2J1, TRIML1, SUCO, SLC43A3, UGT2B17, RBPMS, UTS2B, TTC7A, HTR5A, TDRD7, SNED1, HNRNPA2B1, PSEN1, PAGR1, GPN3, CDS1, AFG2B, COPG2, ALX1, DOHH, DEPTOR, SPATA12, SHB, TMCO5A, CLTCL1, TNF, ROCK1, ERP29, FAM111B, TMEM158, GJB3, CD46, SGO2, APOL6, RPL26L1, ZNF142, DNAH12, GRIN3B, TINF2, SEPHS2, ANO8, FUS, ZFAND5, TOMM22, TAS2R9, TMA7, TPI1, ZPBP2, SPATS2L, CABLES1, ARPIN, TMEM126A, VAMP3, SLFNL1, CCDC15, SLC9A8, SAGE1, BCDIN3D, UBE4B, TBCCD1, RASD1, SEPTIN3, ARHGEF16, TRIM16, CFAP298, CNOT4, DNAJA4, AK9, BEND4, SF3B4, SLC25A2, SNX3, COX7A1, SEC23B, CD40LG, POLR1H, SLC45A1, ABHD1, WARS1, SLC9A5

Column: 41467_2022_35564_MOESM5_ESM.xlsx-Genesets_Related_To_Figure4-Unnamed_1
Caption: related gene sets were used to assess the biological relevance of the findings. Altogether **2**  Supplementary Dataset 2
Genes (369): EFR3A, DDX24, CNPY1, DMTN, TRPM6, CENPF, CETN2, RTP1, TINF2, S100A16, CDC26, RAB9A, BLCAP, ZNF585B, ZSCAN12, SUCO, CCDC97, TNFSF12, CHD9, TLCD3B, SEMA6A, UBE4B, ZAN, DUSP14, RGS17, WFS1, CCL4, TCEAL8, CCDC15, SKI, TMEM242, ALDH16A1, SLC43A2, TMEM125, CHCHD1, VASN, WARS1, RHOC, ZNF268, CENPE, BBOX1, ZNF285, ZNF678, ZIC1, TNR, TRIM54, EXOC7, CCDC28B, SERPINB10, AGPS, ZNF200, EIF2AK2, STK25, TMEM70, TLL2, CCDC152, RNF19A, SLC43A3, FITM1, TMEM158, EFCAB10, ZCCHC13, EIF3K, ECM2, ZNF44, DPYS, RAB8B, RNF113A, ZMIZ2, STC2, FAM50A, BOLA1, ATF7, S1PR2, DCP2, DNTTIP1, TYSND1, CD248, TBC1D32, AGTPBP1, CMTM5, TTL, CYLD, USP11, NDNF, C4orf36, SLC22A1, TLN2, ETV6, EIF3J, DHX58, SLC9A5, RANBP9, UBE2U, CTNS, SLC25A2, BCL3, CNNM4, USP7, ROS1, SHE, TNNC1, ADCY9, SETD6, CRBN, RRM1, EIF2AK3, CLCN3, CTTNBP2, RASD1, CYBA, SOWAHA, RTP3, UTP23, INTS6L, FOXRED2, TGIF2LY, CA8, SLC16A11, SPATC1, TBCCD1, SHB, CHRNA1, AMPD2, ARHGEF19, ATP6AP1, ENPP7, SPATA12, TREX1, STK16, TMLHE, DDT, SEMA7A, ZNF430, COL10A1, SPCS2, CC2D1B, AKR1A1, DNAH12, TP53, TTC12, SAXO4, FAM47C, TK1, ETNK2, CCN6, CPNE9, ADAMTSL3, FAM9A, THBD, SAGE1, WDR89, SF3B4, ZNF530, CRYBG1, SPACA7, ZSCAN29, C9orf85, CASP3, SLC67A1, BHLHE22, BOLA3, COTL1, ZMYND11, SSR2, ZNF644, SP6, RAB17, ARPIN, ANKRD34A, ANO8, ZNF34, CDK1, DAAM2, SCARF2, DYNC1I1, TLX3, SAMSN1, MFSD12, DAD1, FDCSP, SLFNL1, EVL, DLD, TRAK1, TIMM23B, SNCA, VEGFB, ANAPC7, ARIH1, DNAJC28, RHBDL2, AKAP9, CABLES1, STK32A, EXOSC1, ALK, AP3M1, BCS1L, DOC2A, SERPINA9, CAPZA3, ZGRF1, VSTM1, CYBC1, ASB3, SCGB3A2, XKR8, EEF1E1, C17orf75, TOP3A, RND2, TTLL13, SGO2, UBL3, SLC4A11, DNAAF10, YIPF2, CSNK2B, SLC26A3, EEF1D, ZNF432, THRB, SNAI3, CXCL14, TMA7, ANKRD52, ACAT1, TMCO6, TMEM139, ASB15, C2orf15, BTAF1, CACNG7, ZFP69B, DCAKD, ZBTB35, TCN2, ARHGAP21, SRL, SPATA22, TNF, ERP29, RUSC1, COL5A1, AP1M1, UTS2B, ZNF665, STARD4, TRMT13, WDR33, RAB35, ATP13A5, SLC4A2, FAM181B, COMMD7, C2CD2, CALCA, CARD19, SCO2, TP63, CFAP298, SIRAL1, SYN2, SHMT2, SCN8A, RHOH, ADCY7, ARHGAP35, SPATS2L, BCL11A, VMA22, ZSCAN9, RSPH10B2, MCUB, DDAH2, SULT1B1, WDR74, ZNF579, WNT9B, LAMP5, CSPG5, FBXL14, UBE2D1, EYA3, CD40LG, CGNL1, FAM47A, TPR, ETS1, TSNARE1, AFAP1, ZNF28, ATOH7, SEPTIN3, CTAG2, SAP30BP, CCDC110, TRABD, CREB3L4, BBS1, CAMSAP2, SERHL2, TAS2R9, ZNF142, TLCD1, FUNDC1, SLC26A11, SPDYA, RIPPLY2, CHAF1A, C12orf60, CTSC, TMEM263, YRDC, DUS1L, SPATA2, TIFAB, FCSK, TMEM208, CAMK1D, ZNRF2, CASP12, DNAJB14, THBS2, SLC8B1, DDX18, ARHGAP42, RGPD5, ASAP2, RPL3L, ALX4, TMCO5A, DCHS2, RAMP1, BCOR, TRAPPC11, SCAMP5, DOCK2, ALDH6A1, SARS2, ECM1, ENTR1, DACT1, TTC7A, CDK5RAP2, ZNF385D, ERLEC1, SECISBP2, TRIM36, TFF2, TTLL12, ACVR2A, BID, TP53I13, ALKBH7, DMBX1, ZSCAN26, SEMA4A, TPMT, ZNF596, UBL7, WDR90, SLC6A7, FAM111B, CYTIP, SNAP91, VCPIP1, FAM3D

Column: 41467_2022_35564_MOESM5_ESM.xlsx-Genesets_Related_To_Figure4-Unnamed_2
Caption: related gene sets were used to assess the biological relevance of the findings. Altogether **2**  Supplementary Dataset 2
Genes (333): CD1A, ISL1, ZFP57, NR2F2, TREML1, ADAM32, GPRASP3, GALNT8, GGPS1, WFDC3, LLGL1, MADD, ANK3, LHX2, PALM, MAF1, MTPAP, FRY, MRPL57, FOXG1, CEACAM6, EXOSC9, CAMK2D, OLFML2B, DLGAP3, IGSF9B, CNIH3, FBXW9, LILRA2, TRPC5OS, GOLGA6A, TPH2, RPA1, OR5L2, NAF1, CMA1, DMD, P2RY14, PDE4D, TINAG, AK8, RGCC, ZNF618, JOSD1, PRSS58, SMIM15, GPR171, TP53TG5, MSL2, SLC2A10, GARIN3, MOSPD2, ROS1, TSC2, ZNF214, B3GALT5, UBAP2L, BOK, SDHAF1, HESX1, ARHGAP12, SLC39A10, MMP15, GHDC, PTPRH, ACVR2A, CNTN6, ERGIC1, ABHD6, PRTG, PLEKHA7, RASSF9, GXYLT2, GUCY2F, RIMS1, TC2N, MOS, ATP1B4, OSER1, PIK3CB, ZNF765, QTRT2, CDK7, CATSPERB, KHDC3L, ZNF155, LCE3D, FGG, HES1, SLC2A13, BHLHE40, RHOBTB2, NTM, SSMEM1, ARMH3, KLHL5, MFAP3L, SEPTIN4, PPP1R3F, TENM2, BTBD2, AMPD2, TMEM59L, PANK1, RAB11FIP4, IL27RA, KLHDC3, PEG3, LGR4, NKTR, ZNF408, ACVRL1, LRATD1, PKDREJ, POU4F3, THAP1, RNF121, DHX8, APOC1, C1QC, SELENOI, PAPOLG, PCDHGB5, C11orf71, PTP4A1, MASP2, CEACAM21, HIPK4, XPOT, ELOVL7, NMRK1, RPS6KA3, TOPORS, MMP27, INPP5J, CACNA2D1, CD27, ZNF622, HCN3, ZFHX3, HS3ST6, TMEM223, H3C2, POLR2C, GJA1, HFM1, DPT, SHFL, DUOX1, AKAP19, SLC1A2, IL11RA, BIRC2, WWP1, OR5I1, ZRANB1, RTN4, SLC17A4, TGFBI, PLK3, C1QTNF9, CDKAL1, CD2AP, NLRP11, PLAAT5, ZNF221, SMIM10L1, H2AC4, ZNF345, WIPF3, NHSL3, SNX18, IGFBP7, FBXL17, NOXO1, KXD1, KCNJ16, BUB3, LRRC56, MMP16, TRPV5, SDHAF2, GPR161, SLC43A1, ALDH3B2, CLIC6, FAM204A, CRBN, TNFRSF10A, DEFB119, PRSS33, SYCP2L, HGSNAT, UBE2Z, FAM124A, NWD2, CCDC42, EIF1B, GAL, HINT1, AFTPH, DUSP7, ABT1, PTPRM, GAPDHS, GCM1, SLC5A8, TBC1D14, GSDMC, ALG12, NEBL, RABEP1, GNA12, ARFGAP1, CAMKV, UROS, PASD1, GBP4, AP3D1, EFHC2, ADM2, SCN7A, RIPK1, PTPRZ1, IGSF1, LIPJ, AMPD1, AVP, GALT, ME2, CRYBG2, SREBF2, ITGA4, ATP2B2, UQCC2, GDPD1, RCN1, HIGD1B, DNAJB8, SIGLEC9, FMNL2, ALPP, SLC38A12, CHMP1B, ALG13, DNAJC14, UBAC1, NANOS3, FZD6, PLXNA3, CREB3L3, RAB27B, TCN2, HUWE1, PKD1L1, TLK2, KNCN, UPRT, DMGDH, SPATA31H1, RNF183, PNCK, MAST3, RHBDL2, WDR35, C8orf58, FAR1, LMTK3, PRKAB1, PAK5, C4orf46, BRINP3, RPS29, BRD9, P2RY13, RNASE6, NECAB2, VPS13A, C8orf48, DCUN1D1, FASTKD1, ANKFY1, CSNK1G2, ALDH18A1, ENDOU, DAXX, S1PR3, MUC13, GHR, CLIC4, GALNT16, LEFTY1, MYO3B, LPAR1, TOMM5, BOLA3, SECTM1, APOE, TDRD10, SYNPO2, THSD7B, VTCN1, ZNF846, ARG1, ALOX15, EPRS1, LRRCC1, ZNF597, ITM2C, TSPYL5, TTLL1, MRM3, GAS6, PYGL, ITIH2, RAB3IL1, ADAMTSL3, ROBO1, NUMBL, PCP4, POU2AF2, RNF20, FCGR1A, SDC3, HSPA2, ITPRID1, ITGA8, PPP1R14B, INTS14, KATNAL2, VPS45, GALNT1, SH3PXD2B

Column: 41467_2022_35564_MOESM5_ESM.xlsx-Genesets_Related_To_Figure4-Unnamed_3
Caption: related gene sets were used to assess the biological relevance of the findings. Altogether **2**  Supplementary Dataset 2
Genes (350): GABRR3, TSACC, MAML1, ZNF30, TMEM150A, VXN, MUC13, MAN1A2, PPP2R2B, SPON1, OTULIN, EIF4G1, CAMTA2, PLLP, SAP30, ME1, ADGRG5, EIF2B3, C6orf136, HTATIP2, SPTBN1, FHIP2A, KIR3DS1, DNAJC6, SLC22A23, GRB10, CDC42EP3, ARMCX1, BCR, CRTAM, MT1X, HEMGN, FAM186A, VAX2, TMED10, HIF1A, EIF1AX, GLOD5, MXI1, NOSIP, CASP10, RNF181, PHC2, CD86, ADAM33, NFRKB, PDE4D, HEBP1, SLC35F2, CXCR3, LEF1, CLTRN, METAP1D, PCTP, ABHD2, SPRN, CHST7, SECTM1, F2R, MMP27, TCF7L2, HS3ST3B1, PBK, ATP8B3, HSPA8, SLC22A24, RPS20, KRT7, RORA, OXT, CCNK, KIF15, MLLT3, COL13A1, RDH10, SIPA1L1, RIPOR2, SLC22A13, TOX, CMYA5, LUM, CORO1B, TMEM132A, DUS4L, CREG1, ACOT9, CASKIN1, LMLN, CD83, TP53AIP1, VASH1, OCRL, CDC42BPB, TTC38, PKHD1L1, SCML1, RAB43, N4BP1, KRTAP3-1, PKN3, USP51, STX1A, CDKN3, ZNF804A, PRELP, CDT1, KISS1R, SPINT2, PRKAG2, ZC2HC1A, ZW10, TOP1MT, CFAP65, TTC4, SHMT2, TNFRSF10B, PARD6G, KLHDC1, PLAC8, CMTM3, CLIC6, AMDHD1, NLN, PPP2R3A, CENPU, SSBP2, DNTT, CD34, RGN, ABHD11, GSTM1, HMGN3, SDC4, RAC2, UQCC1, RUBCN, UBR1, COL9A3, LRRN3, TAS2R4, SRBD1, NUB1, ST7L, MFSD6, SLC4A3, KLK4, GJB6, RBIS, NDP, TRIM14, EDAR, ADAMTS18, ADGRD1, POLR3D, IGIP, TNFSF10, ABCG2, FCGBP, SLC5A7, GOLGA7B, NCAPG2, ZNF24, ADPRM, DEFB125, RNF186, CPLANE1, JMJD8, BBS12, CBY1, TMEM25, TPX2, TNFRSF21, MYO1G, HMGA1, CTSF, C1orf162, URI1, BAIAP2L1, H4C8, ACTN4, C20orf141, MSH6, PTP4A1, CFAP206, SCLT1, RALGPS1, PPP1R12C, MTMR7, RIMKLB, ADPRHL1, CARTPT, SEC24A, TNIP3, KIF11, NABP1, APP, CNRIP1, TBC1D12, PDIA5, TMEM71, SEL1L3, STIM2, PLEKHG6, ACSM3, CD58, CD1B, LHX9, HMGA2, D2HGDH, SERPINA5, TBC1D23, GGNBP2, NFIA, HYCC2, RAPH1, PDE4A, ZC3H14, CHMP4B, ZNF18, ALDH9A1, SMIM19, IQGAP2, ISG20, H2BC21, TNFAIP8, TRABD2A, RNF187, C1orf216, CCNG1, RBM42, UBE2E2, TMEM131L, TSPOAP1, ZIK1, ZNF627, SLC20A1, PIN4, CIDEC, FOXP3, TMEM177, PIGP, JAG2, SANBR, LRP6, DCTN5, ASB6, CDC42EP4, CASP8, STX6, MICU3, TBCB, ZNF493, COQ10A, RAB9B, CYP26A1, HHLA2, CLEC4F, GYPB, PRKCA, SNTB1, SMC6, PCDH10, LCT, MYH3, STX17, GPR19, TMEM39B, PMEPA1, GGPS1, METRNL, TLR2, GALNT12, FMNL3, CTIF, SVIL, POU6F1, CCR6, HFE, MAF, DAAM1, NAGA, NAV2, POMT2, PPIF, RBM20, SSTR3, CENPE, CYP1A2, NEK2, IGHMBP2, SH3RF3, HARS1, SLC40A1, CTTN, ATP6V1G2, CDO1, METTL16, CCNG2, C1orf115, TMEM247, H2BC4, DNAJC15, IL18R1, AARSD1, CASK, TESMIN, ADAMTS10, CAPS2, HEATR3, SLC38A5, STX3, LRRC74B, CHEK1, NET1, NTRK3, PSMA6, DPY19L4, THUMPD1, DRICH1, ZSWIM8, CTNND1, PTH2R, TMEM170B, ATAD2, CELA1, GMNN, CEP55, CNIH4, SH3BGR, TTC7A, SAG, HIP1, FHIT, ZNF439, ZNF629, STXBP1, C9orf40, MATCAP2, THYN1, DENND1B, ZNF677, LILRB1, TSPAN6, ATP1A1, LGALS3BP, ZNF280C, ORC5, ZNF397, FOXJ3, CTSL

Column: 41467_2022_35564_MOESM5_ESM.xlsx-Genesets_Related_To_Figure4-Unnamed_4
Caption: related gene sets were used to assess the biological relevance of the findings. Altogether **2**  Supplementary Dataset 2
Genes (374): CASP10, PIK3AP1, PLAG1, RAB11FIP1, MSX2, SLC25A23, GLCCI1, NSMCE1, MARCHF10, CHCHD10, MAN1C1, GPR146, TNFSF10, SNORC, CLDND1, FUCA2, NR4A2, IFITM3, B2M, C1orf116, ACSL6, AMT, NUFIP1, AARS2, SNX30, MTRFR, SLC16A6, KNL1, ANXA2, ZSCAN9, SNTB2, PIK3CD, HPGD, SCARA5, UBIAD1, FLOT1, PPP1R13L, IGF1R, HIPK2, CDKN2B, EPHX2, MRPS33, CENPO, GLCE, ELAPOR1, MIF, DYNLL1, IKZF2, BNIPL, ELL2, ATP5PF, UBTF, ZNF529, CDK5RAP1, SKAP2, PRMT5, RMP64, CHPF2, CARMIL1, BCL2, ATP8B2, EXOSC8, ELOVL5, CBLL1, CLPS, INHBC, REX1BD, OPTN, IBTK, RUBCNL, RPL4, IFTAP, FCHO2, IFITM2, ABCC1, HSPA1A, ZDHHC4, TMOD2, IL17RE, IQGAP3, EDAR, MMP28, CCDC57, TTC9, TMEM229B, BAG3, TSEN2, CEP128, SVIL, PLAC8, MTARC2, GABARAPL1, RALB, DUSP5, DNA2, CLIC1, TRAF5, S100B, KAT2B, NIN, DOK2, IQGAP1, TFPT, CST7, TXNDC16, CTNNA1, CAND2, UTP14C, CCDC112, RPS5, HYI, PMFBP1, DHX35, PPP1R3E, CDC14A, EPS15, IRF4, NELL2, CDK19, SULT1B1, RPL39L, REEP3, ASB13, PERP, PLS3, CTDSP2, AHR, KIF9, ST6GALNAC1, TIFA, TNPO2, ADCY3, GTPBP8, PEA15, MARCHF3, H1-3, OXNAD1, RGS12, TBK1, TRPC4, IER5, PRRT1, ADAM12, RDX, RPL22, SERTAD2, PIWIL4, ZBTB26, ADGRE1, BASP1, CPOX, CORO2A, PLG, FAM43A, MUC6, HERPUD1, SLCO3A1, RAP1A, WDR47, GLB1, ATAD2, ANXA5, INPP4A, SLC25A46, SGSM3, AKR1B1, DNMT3A, SPACA4, PIAS3, IMMP1L, HOOK2, CCS, CDC42BPG, AIF1, CTLA4, FBXL4, TPCN1, YAE1, CDC42EP3, UGGT1, UCK2, DNAAF4, MOV10, VGLL4, TTC39C, TANC2, RORA, TMCC2, CCDC50, PTPRK, PDIA5, SRGN, EEF1AKMT3, ZCCHC18, PTBP2, LSM3, ZFAND4, PDP1, DNAJC18, DENND10, ATP2B4, CAPZA1, ADGRL1, GIMAP8, CBX6, IL2RB, SAMSN1, PARPBP, CAD, MEF2C, RAB3D, NDUFAF8, RBMS3, CCL2, ANKS1B, MEOX1, NMNAT3, FGL2, STEAP1B, HDAC4, RPL6, RPL13A, UTRN, AOAH, SLC25A24, IL12RB1, PHB1, FYCO1, GIGYF1, AK5, EPPK1, VCPIP1, PAGR1, SIAH3, TUT7, FAM91A1, APP, ANKRD50, USP48, ZNF80, RIN3, PIGR, SOD2, MRPS22, MRPL55, RNF19A, PTPN7, DECR2, B3GALT2, SLC20A1, PRXL2A, SLC16A1, TMEM131L, TESPA1, RPS14, SKAP1, BCL2L11, STK26, SGSH, CCT7, RGL4, CEP55, TIMM9, NDRG2, TRIM2, PHKB, RBL1, GPR19, NIBAN1, MAP2K1, PPP1R16B, FYN, SLC35G2, MTRF1, RCHY1, RPS9, CCR6, MYBL1, KDSR, AKR1C2, ZNF609, ZFAND6, GPR174, GAPVD1, PAN2, C18orf54, DGKH, CHN1, LYRM9, CD58, NUDT9, GIMAP5, HLA-DRA, MYADM, GOLGA8B, GCNT1, SOCS2, IDS, GALM, YBX3, TAB2, CACNG8, F2RL2, TPM2, FHIP2A, SLC7A5, S100A4, BACH2, IKZF4, BUB1B, KISS1R, LRP6, SPACA9, CDHR3, SYPL1, SDC4, PLEKHB1, SAMD8, SURF4, CASP1, MCCC2, KCTD3, SETD7, TPRG1, ARHGDIG, UTS2, MTHFD2L, ANKRD10, MYB, FASTKD2, CEPT1, ATP1B1, NTNG2, FBXO3, TNFRSF1B, AKR1C1, SNTG1, EIF3A, TM2D3, FRMD4B, S1PR2, SMCHD1, MAPKBP1, RBM20, NBPF4, MAP2K6, SPIN1, TIPARP, MIB1, NCF4, MTG2, LIG1, ESF1, SSH1, MGME1, GATA3, BARD1, B3GNT5, SDR39U1, BCAS4, PHACTR2, IL2RA, FAM171A1, ZC3H12B, CRTAP, MAL, IRS2, GSAP, DIP2C, ZNF280B, BTBD3, RMND5B, NDUFS4, CASP8

Column: 41467_2022_35564_MOESM5_ESM.xlsx-Genesets_Related_To_Figure4-Unnamed_5
Caption: related gene sets were used to assess the biological relevance of the findings. Altogether **2**  Supplementary Dataset 2
Genes (399): CD38, SPICE1, KIF13A, SATB1, STON1, KIFAP3, GEMIN6, ZBED5, TMEM9B, IFT80, SOCS5, SNX13, DGAT1, CTSV, DMBT1, NT5E, DMD, SH3BGRL2, FAM78A, CDR2, L3MBTL3, METTL9, ATP9A, PHETA2, AQP11, THEMIS, ABCA5, NYAP1, PDLIM4, SLC9B2, CNKSR3, IFITM10, NRP1, FMOD, LCLAT1, RAP2B, CASP7, ATP2A2, EHD3, CDK10, SLC30A4, ERGIC1, DPY19L3, PIAS3, EFCAB3, ITGB3, RGCC, VIPR1, NIBAN3, EMC9, ITM2C, PSD3, CD81, PTK6, TDRP, ENC1, SPP1, RXRA, CXCL1, ZCCHC18, UBE2J1, GPR15, PRKRA, DENND2D, ACVRL1, IL21, PAQR7, LDLR, PUS7L, KREMEN1, NCF4, SCML4, ZNF467, LRRC75B, VWCE, PROS1, LYST, PIK3IP1, FBXO32, BLCAP, MIA2, CREB5, PPFIA4, PIK3R3, KLRD1, PIK3CG, C9orf152, TNFSF11, DENND4A, AP2A2, CNGA1, LRIG1, MBP, ATP1B1, ST3GAL2, FOXP3, ABCB1, SMAP2, S1PR1, LMLN, TMIE, MDFIC, ZDHHC23, AHCYL2, JCAD, TNFRSF18, DGAT2, COA6, SH3BGRL, TRPV4, AMIGO2, ACADSB, PLXNC1, AKAP12, PAOX, MTMR7, ARHGAP29, ACP3, ZHX3, SYNE1, HOXA1, AXL, CARS1, SLC22A5, LMO4, INPP5F, H2AZ1, ITK, IL2RB, GABARAPL1, UBASH3B, MAPKAPK3, ADAMTS6, CCR8, TCAF2, RRAGD, C3orf70, CERS6, IBTK, LANCL3, CDCP1, HDAC6, WIPI2, PHLPP1, ADH1C, SELENOP, GTF2I, RGMB, RAB27B, SNX18, ITGAE, TM7SF3, RASA3, CNN3, DNTT, IL2RA, TRIM69, ARHGAP21, SLC2A3, MFSD6, CCR6, TSPYL4, PLPP1, GATA1, SOCS2, CNDP2, GSN, NFIL3, SAMSN1, F2R, TEX13A, MAP10, MAX, RAB8B, CFAP107, NFKBIE, TMEM65, CDK6, WLS, VAV2, IL10RA, MTMR3, PLCB4, DEMA1, NIBAN1, SEMA4A, NFKBIZ, PIK3R5, MAP7, C1orf21, RNF135, AR, SHE, TXNL4B, RSU1, TNFRSF1B, TRIM14, SDCBP2, DENND5A, PPP3R1, H2BC13, PRICKLE1, PPP1R15B, LPXN, E2F3, GRAMD1A, RORA, GRAP2, ST3GAL1, ADAP1, RFLNB, FGL2, GBP4, PPM1L, UBE2B, GPD2, IKZF1, PIM2, POLE2, POGLUT2, TDRD7, CORO2A, UBALD1, SEMA4F, CD86, PDK1, SESN1, PEAK1, BCL2L1, PPIC, KLF6, FAAH, CTLA4, APPL2, SERINC3, AHNAK, SLC16A10, IRF8, TMEM229B, CNRIP1, TRIM59, ANXA4, KBTBD13, AFP, KLHDC1, HP1BP3, PPP2R1B, SLC4A7, RNF150, SOX5, MCTP2, SETD4, SLC6A13, HOPX, STARD5, KLHL14, FRMD6, CASP4, ZC3H12D, DSE, SLC12A2, DUSP4, PDE3B, KCTD16, TBC1D4, TWSG1, PTGER4, CIMAP1A, PSEN2, TMEM71, DYRK2, HS3ST3B1, SNN, MYO10, WDR13, FOXK1, EMB, MFHAS1, ATP8B4, TANC2, EPAS1, DUSP10, CCNE2, BANK1, TRIM40, TK1, SLC16A5, ELOVL7, GEM, RCN3, IL2, FNTA, TGFBR3, LDLRAP1, TRIM67, BMP2K, DAPL1, HPS5, GBP2, SH3KBP1, ZC3H12C, NDRG1, CD274, ALS2CL, MYO3A, ACSS2, CISH, GATD1, ATP6V0A2, TAGLN2, IGF1R, VPS54, BTLA, ENTPD1, IRF4, HK2, MATN2, ST6GALNAC4, AGR3, DPP4, SSH3, SLC12A7, DAP, DCC, SETX, NFE2L2, KLRG1, RAPGEF4, MBOAT4, USP27X, ABHD8, WDR82, SOAT1, TEC, APP, NCKAP1, KCNK6, XKRX, POU5F1, TMEM158, RNF32, ELK3, CEP290, LMAN1, IL36R, WFIKKN2, TSC22D2, TMEM64, IL17RA, ASNS, GUCD1, RASGRP2, RYR1, CXCL3, TMEM72, GLRX, DUSP28, RGS1, HNRNPLL, ATXN7L3B, CYP2S1, ZNF764, SHKBP1, FNTB, ENDOG, TTC8, HDAC9, LYPD6B, AHR, CCRL2, CDKL1, LMTK3, ABHD15, SMAP1, SLC35D1, ADCY6, LAIR1, MAP3K8, SHLD1, OSBPL3, SH3BP2, GPR68, DNAH7, AMPD1, CD83, TGFBR1, CLIP1, ZFP14, NCMAP, MGAT5, DDX25, PHTF2, SEPTIN8, ABI2, ADAMTS4, PCYT2, BCL2L14, TNFRSF9, CYP4V2

Column: 41467_2022_35564_MOESM5_ESM.xlsx-Genesets_Related_To_Figure4-Unnamed_6
Caption: related gene sets were used to assess the biological relevance of the findings. Altogether **2**  Supplementary Dataset 2
Genes (391): CAMK2B, CD226, RASA3, C1GALT1C1, NELL1, APBA2, RPL35A, WNT7A, ASPM, SLC5A3, POP7, DCAF4, BID, TSSK2, TSPYL2, CCL18, STARD7, ATP6V1D, JOSD1, OR2C1, CSH1, PTGER1, TSPAN6, CCNB2, DCTN2, PTPN22, AVPI1, ACP5, IDH1, TRAK1, MAPKAPK3, PFDN5, CHMP4A, PLEKHB1, ZFAND3, RAB11A, LTBP2, CACNA1H, GPRASP1, OVGP1, CCNT1, CDK3, SPP1, BNC1, SERPINB1, RPS12, MAN1C1, NRP2, RASGRP2, PDE4A, DAPK1, SCARB2, BIN3, MAP2K6, ADAM22, RRM2, TUBB, RPS15A, TMEM176B, ARHGAP19, PPP4R1, PIK3IP1, HELLS, CD79B, TK1, H2AC14, CTSB, TMEM43, HP1BP3, SP110, GRHL2, MRPL49, SMARCD2, KANK1, OMP, UBE2K, MREG, ACAT1, TPST1, KANSL2, GALNT11, PEPD, RFC3, CASP3, ZNF329, BIN1, TMEM97, PTGER2, CD2, CDC25C, CKS1B, DCXR, DXO, MSL2, TRIM10, C9orf40, PDIA6, PRC1, CCDC59, NBPF10, NCAM1, MBOAT7, ASPH, HMGCL, MEPCE, EFHD1, IRF6, OTUD3, TTC27, TNNT3, TGFBR2, TRIB1, WIPF2, TRAF1, ADGRL2, PIEZO1, DGKD, PYY, TM9SF1, PRRX1, PLA2G1B, SEC14L1, SPDEF, DCN, KRT18, OSER1, TGFA, PYCARD, CALHM2, GZMM, RNFT2, ICOSLG, ADTRP, ITGA6, TPX2, BATF, PAICS, PRPH, LSM2, STARD5, CFAP410, GFI1, PDE4B, ZNF331, ITGAE, KIF2C, SPATS2L, INCENP, TRIP4, ATG14, FASTK, FHIT, TMED5, TFCP2L1, SEL1L3, H2BC12, ANXA2, MYL6B, GORASP2, LAMP2, SC5D, HLA-A, COX17, LENEP, WDR5B, ARPC2, RBPJ, RPL11, PPP1CB, SUSD4, LXN, TSPAN1, EEF1G, SLC25A20, SPINK4, VDAC3, CDC37L1, LAMC3, FCGRT, GALNT12, PTHLH, CDHR5, MAP2K4, C19orf53, ZNF510, OPRPN, ACVR1B, MRPL17, ULK2, SLC3A1, TGFBI, ABTB2, PSMA5, TMEM9B, SMC4, POGLUT1, RNF144A, AKR1A1, CFLAR, PLA2G2E, ATP1A2, TBL1Y, LRIT1, CD38, NAP1L3, NUSAP1, HDC, NDC80, TFAP2C, ELOVL1, CXADR, BLM, ACOX1, ROS1, NAB1, LGALS3, FANCE, IL6ST, GPR137B, PDP1, B3GALT4, AMH, COL6A3, KIF20A, CTNNA1, GTPBP6, DCUN1D1, PRCP, CREB3L2, ZNF225, GCLM, KLF13, WSB2, RPL27, ZFP2, NUP62, SGF29, RAP1GDS1, TNFSF10, REEP5, MTCH2, H2BC8, CCL22, BCAS4, ALS2CL, MRM3, SRGAP2, RPL27A, RAD50, PHTF2, CPA4, CHST15, PTTG1, PA2G4, TXNDC15, ATP6V1C1, TMT1A, ARHGAP32, AURKA, RPL35, ALDH9A1, IRF3, UBIAD1, PAPSS1, JADE1, TSPAN5, RHOBTB3, LAS1L, TXNDC9, TMEM187, GLB1, AGPAT5, PDK1, SHH, RAPGEFL1, TAOK3, PHAF1, LPXN, FAU, CASP9, PRAMEF10, PCLAF, SEC14L2, UPK2, ETFDH, STAP1, MFHAS1, GCNT3, NAA15, MCTP1, TESMIN, PARP1, DGKZ, B2M, TOE1, CD248, WDR74, ZNF669, PLAAT3, MAP2K3, VCP, WNT10B, RIPK2, PDXK, ALLC, ACSM3, GM2A, LAPTM4B, SMAD7, TOB1, KEAP1, AHI1, PSMD14, DHRS1, IMMT, LYRM9, PLXNB1, POLR3K, DOHH, DHRS7B, PRICKLE3, ACVRL1, NTRK1, ANXA5, INTS15, EPHA1, POLD3, HPGDS, RAP2A, TPM4, SLC16A6, RPH3A, NDUFA8, CCNP, XKR8, AGXT, GNG5, GPR153, PNRC1, RAB33A, EGFR, DDB2, RPS28, ABCF3, RAB13, ZNF516, PLAC8, ZMIZ1, IDH2, SMARCAL1, CD58, RPL19, GRB7, RPL38, RAB11FIP1, TALDO1, MELK, GPALPP1, COL11A2, ALOXE3, PRDX3, CDC20, PUDP, PPP2R5A, SRR, RDX, KPNB1, TTPA, TBL2, IL27RA, CCDC47, GLRX2, M6PR, EIF4G3, ETNK1, MLEC, ACSL5, GTF2H1, UXT, HGF, DPYSL4, CETN3, KBTBD11, ABHD5, TARS1, AK5, LEPROTL1, NOL12, LIG1, CNP, SELL

Column: 41467_2022_35564_MOESM5_ESM.xlsx-Genesets_Related_To_Figure4-Unnamed_7
Caption: related gene sets were used to assess the biological relevance of the findings. Altogether **2**  Supplementary Dataset 2
Genes (392): HSD17B10, CDIPT, KAT2B, BBOF1, EPN2, MAB21L2, ARHGEF18, CD6, MAPK1, RPA3, RPL35A, ACSM5, LEF1, ZNF211, HCN4, SIK1, ETF1, ITM2A, TNFRSF21, MAFB, HIVEP2, ZNF862, SMC2, TMPRSS5, TNF, CASP7, CCT2, CDC37L1, PPP3CC, HLA-DRB1, ALOX5AP, PLEKHA1, RPL10L, ZNF266, CSF2RB, RPL11, CDR2, FCMR, MUS81, ACYP2, SYF2, TMEM243, SRI, FYB1, KIF3A, GALE, NDUFA7, H2BC21, TGFBR2, FKBP9, TMEM53, MRPS12, MELK, PSME2, BTG2, PLEKHA5, CCNE1, L1TD1, FBXW4, CUTA, BLVRA, APLP2, MAD2L1, IMP4, IL6ST, TMCC1, CTSH, GMPS, RHBG, SNX6, ABLIM1, TMT1A, LITAF, CCT5, VPS8, HKDC1, SPINT2, DHCR24, SPSB3, TMEM120B, SGSM2, R3HDM2, NPRL3, FAM193B, SERINC5, DDB2, KLHL3, SLC2A4RG, BASP1, PSMA5, SLIRP, BLM, PXMP4, PAX6, ARPC5L, GLRX2, UGGT1, FHL1, LYRM9, MGAT4A, SMPD1, GADD45B, TENT5A, TMED5, KBTBD2, RABGAP1L, EPRS1, MRC1, CENPN, GARRE1, MKI67, ACVR2B, TFB1M, WDR45, PFDN5, DAZAP2, RAD54L, DPEP2, MCAT, TIMM8B, DHX30, ARRB1, CEMIP2, EBI3, IL16, TRIM10, LMBR1L, GCC2, RAB8B, RAD50, MCM4, GCLM, CLK1, PPAT, RBPJ, TUG1, CCDC47, SC5D, TMEM165, MREG, LSM4, WTAP, VCPIP1, KANSL2, POLR3K, PPM1D, TUBB4B, SLC35F2, BMAL1, TNPO1, OPTN, ITM2B, COASY, ARL3, PDE4B, KIF15, TRIB1, FGF9, NGDN, SLC25A16, SNU13, PSPN, TACC3, OSER1, TCF7, IFT20, RPL36, NCAPH2, CYTH1, IDH2, TOB1, TMPO, CDC45, PIAS1, CDC7, MED22, HSPD1, SFT2D2, LAPTM4B, NBL1, ZNF329, MVK, COPS7A, MRPL11, PUS7, GTPBP4, ITGAE, CD74, RMI1, BCL2L1, AHSA1, ZFAND3, CX3CR1, MSX2, PREB, CCT7, CASP3, ATG14, EXO1, IGBP1, SLC16A6, SCAND1, TFCP2, MRPS14, FOXO1, SDR39U1, DPP3, ATP5MC1, SRSF5, TWNK, CD48, PSMD14, DRAM1, ATP6V1G1, THY1, ITGB7, CD247, REX1BD, ICMT, TRAF1, PIK3R1, SMAD7, SRP54, VCP, TMEM185B, PTBP1, IDE, POLD3, PTGER4, PWP2, DGKZ, UBE2I, HSD17B11, RFC5, PFDN2, MRPL17, PLPP3, RASA3, SLC35G2, DHX16, GABPB1, KNTC1, EXOSC2, S1PR1, RAMP1, COQ10B, HTRA2, GLB1, BRF2, FOXM1, SMAGP, GPX1, GYPC, BTN3A1, ARB2A, NCAPD3, RBM28, HSPA1A, TENT5C, HPGDS, GLA, PTGER1, KHNYN, P2RX5, FZD8, MTHFD1, MRE11, LRRC59, NCF4, KEAP1, LEPROTL1, FHIT, EXT1, CTSF, CSGALNACT1, ST7, RAP2B, SFMBT1, RPS27, FAM174B, RCC1L, TAGLN2, SPDL1, PPP2R2D, RNF125, PLEKHB1, FANCL, IMMT, MAX, RDX, MAN2B2, AGPAT5, ACSM3, RPL19, PSMD8, CCT3, OR10H1, H2AX, WARS1, SLC35H1, ASPH, C1QBP, ZBTB40, ZNF184, DNASE2, KLF13, AQP2, MLLT3, EIF3B, TIMCC, CALU, SNRPD3, EMC8, RAB13, BCKDK, GNG12, CAST, SEC14L1, MED20, TSPAN14, ICAM3, ODF2, TBL2, FAM117A, TMEM176B, MCAM, BTN3A3, ZFP36L2, CD9, GPA33, JMJD1C, POLD2, GSTA4, HDLBP, MYL6B, GMPPB, NT5DC2, ID4, FUCA1, BID, NAA10, ARHGEF9, ARHGAP19, GORASP2, SUPT16H, NHP2, NDUFAF1, AGGF1, MRPS28, PDXK, ESPL1, TNFAIP3, ATM, AGO2, MT1HL1, STK38, TRAPPC6A, MCUB, TSC22D3, BCL11B, NDUFB3, MAML3, CXCR4, KDELR2, NLRP1, JCHAIN, DDX49, ECHDC2, FASTKD1, SEC23B, ELF2, SMCO4, PSMD1, VPS51, PIK3IP1, IQCK, CFLAR, CACFD1, DTL, TNIP3, ITGA6, ATP6V1G2, PYGM, IDH1, IER2, POLQ, FYN, GABRA2, BNIP2, MYB, MTERF4, TCTA
